Source: Rummagene, which extracts columns of genes from supplementary tables. Genes are given as human symbols even where the study used another organism, and not in the table's order.

Genes (14): FAU HTR1E PSMD1 RPS13 RPS17 RPS19 RPS21 RPS23 RPS24 RPS25 RPS26 RPS27 RPS28 RPS29
Column: elife-62508-supp2.docx-0-Shark_ID
Caption: bearings randomly and independently drawn from each respective real shark trajectory (Materials and methods) (**Supplementary file 2**)  Testing habitat selection of blue sharks above the eastern tropical Atlantic (ETA) oxygen minimum zone (OMZ).Real blue shark movements were compared to correlated random walk models for those sharks tagged in the Azores that encountered the ETA OMZ off western Africa. Proportion test described in Jaine et al., 2014; ns, non-significance

Paper: PMC7815312
